Paper: PMC12620427
Gene lists read by software from the paper's tables and supplementary files (Rummagene). Names were converted to human gene symbols, whatever the organism studied; row order is not kept.

Column: Data_Sheet_1.pdf-0-NRXN1
Genes (9): PAX6 PRICKLE1 PCDH19 PRODH PTEN PRICKLE2 PACS2 OPHN1 PTGS2

Column: Data_Sheet_1.pdf-1-Unnamed_0
Genes (5): STXBP1 SYN1 ITPR1 CASK FMR1

Column: Data_Sheet_1.pdf-2-MECP2
Genes (7): SLC6A4 SLC6A8 CNR1 NRXN1 CAMK4 SCN2A CNTN5

Column: Data_Sheet_1.pdf-3-IQSEC2
Genes (7): GRIN2A CDKL5 IQSEC2 GRIN2B CNR1 SYN2 SCN1A

Column: Data_Sheet_1.pdf-4-GRIN1
Genes (7): SLC1A2 SYN1 SYN2 DPYSL2 MTOR NRXN1 EPHB1

Column: Data_Sheet_1.pdf-5-NRXN1
Genes (6): GRIN2B GRIN2A MYO5A GRIN1 GLRA2 CHRNA1

Column: Data_Sheet_1.pdf-6-KCND2
Genes (5): ABL2 MYO5A NLGN2 TSC2 NRXN1

Column: Data_Sheet_1.pdf-7-NRXN1
Genes (7): NLGN2 CAMK4 NRXN1 NF1 CDKL5 OPHN1 TRIO

Column: Data_Sheet_1.pdf-8-SYNGA_P1
Genes (6): TSC2 TRIO UBE3A OPHN1 HCN1 NBEA

Column: Data_Sheet_1.pdf-10-Unnamed_0
Genes (10): DPYSL2 SLC1A2 KCNMA1 SYN1 SCN2A YWHAG CNTNAP2 CNTN5 STXBP1 SYN3

Column: Data_Sheet_1.pdf-10-Unnamed_1
Genes (10): STXBP1 YWHAG CNTNAP2 CACNA1A SCN1A CNR1 SLC1A2 SCN2A DPYSL2 CNTN5

Column: Data_Sheet_1.pdf-11-SYN3
Genes (10): SLC1A7 LAMB2 DPYSL3 SLC1A3 APBA2 NRXN2 PACSIN1 SLC1A1 APBA1 SYTL3

Column: Data_Sheet_1.pdf-11-SLC1A2
Genes (11): CNTN5 SYTL3 OPHN1 KCNMA1 SYN3 CNTNAP2 CNR1 CACNA1A LAMB2 CASK SLC1A3

Column: Data_Sheet_1.pdf-12-DPYSL3
Genes (8): SCN3A PLD1 DPYSL3 SLC1A4 STX3 DYNLT1 SCN5A SYN1

Column: Data_Sheet_1.pdf-12-SLC1A3
Genes (11): PACSIN1 OPHN1 CASK SLC1A1 SCN2A SYN2 CNTN5 SCN1A SYN3 CNTNAP2 SLC1A3

Column: Data_Sheet_1.pdf-13-CACNA1A
Genes (9): SYN3 KCNMA1 NRXN1 NRXN2 SLC1A3 SLC1A6 APBA2 SCN2A SLC1A7

Column: Data_Sheet_1.pdf-13-SCN1A
Genes (11): SYN1 NRXN1 CACNA1A SCN2A CNTNAP2 SLC1A3 SLC1A7 SYN2 APBA1 SLC1A2 SCN1A

Column: Data_Sheet_1.pdf-14-SLC1A1
Genes (5): SLC1A4 DPYSL3 SCN3A SLC1A5 SLC1A1

Column: Data_Sheet_1.pdf-14-SLC1A2
Genes (10): SCN1A DPYSL2 SLC1A1 SCN2A CACNA1A SLC1A3 KCNMA1 SLC1A7 SLC1A2 SLC1A6

Column: Data_Sheet_1.pdf-15-SLC1A5
Genes (9): SCN5A NRXN1 SCN2A SYN3 CACNA1A SYN1 DPYSL4 SLC1A5 KCNMA1

Column: Data_Sheet_1.pdf-15-SLC1A1
Genes (11): SYN2 DPYSL3 KCNMA1 SCN1A SYN1 SCN2A CACNA1A CNTNAP2 SCN3A SLC1A4 DPYSL2

Column: Data_Sheet_1.pdf-16-APBA2
Genes (7): DPYSL3 SLC1A7 SLC1A6 SLC1A3 NRXN2 SLC1A4 SLC1A1

Column: Data_Sheet_1.pdf-16-APBA1
Genes (7): SLC1A7 SLC1A3 NRXN1 SLC1A6 SLC1A2 DPYSL2 CNTNAP2

Column: Data_Sheet_1.pdf-17-SLC1A1
Genes (13): SLC1A7 DPYSL3 CACNA1A SLC1A2 SCN2A SCN3A SLC1A6 SCN1A KCNMA1 SLC1A4 SLC1A1 DPYSL2 SLC1A3
